Paper: PMC9994172
Source: Rummagene, which extracts columns of genes from supplementary tables. Genes are given as human symbols even where the study used another organism, and not in the table's order.

Column: GBB-22-e12833-s007.xlsx-Information_for_raplicated_SNPs-GENE
Caption: Table S2. The information and replication results of SNPs from previous studies  Click here for additional data file
Genes (7): ADCYAP1R1, DCDC2, DNAAF4, KIAA0319, LAMB1, MRPL19, NKAIN3

Column: GBB-22-e12833-s004.xlsx-Cerebellum-GENE
Caption: Table S6. The results of Gene analysis (p < 0.05) in eMAGMA  Click here for additional data file
Genes (197): ABCA7, ABCB4, ACER3, ADM2, AFAP1, ANGPTL2, ANK1, ANXA11, ARHGAP45, ARID3A, ARL4D, ASB16, ASB5, ASB8, ASCC1, ATP5MC1, ATP5MC2, ATP5MC3, B3GALT1, BICDL1, BRD9, C1GALT1, C5orf22, CACUL1, CAPN3, CAVIN1, CBLB, CCDC136, CCDC152, CCDC154, CCDC74B, CCDC93, CDC26, CDC34, CDH12, CELA3B, CEP85L, CFAP410, CFAP46, CKMT1B, CLCNKB, CNST, CNTNAP1, CNTROB, COL28A1, CPNE8, CTBP2, CYB5R3, CYBC1, CYP4V2, CYTH2, DAB1, DAGLA, DAXX, DCLK2, DCPH1, DHX8, DNAAF5, DNAH2, DNAH5, DOCK2, DPF2, DPYSL5, DTD1, EFHB, ENTPD7, EPO, EXTL1, FAM120B, FAM227A, FAM53A, FANCL, FARP1, FKBP3, FMNL1, GAL, GATC, GIGYF1, GNB2, GPR155, GRHPR, GRWD1, GZMM, HDAC10, HSPA2, HYAL3, IGSF11, IMMT, INTS8, ITGB5, ITPKA, JOSD1, KCNAB3, KLHL8, LAMP5, LINGO2, LMF2, LRFN5, LRRC37A2, MAN2A2, MAPK12, MED10, METTL13, MFF, MIER1, MISO1, MLF1, MOV10, MROH8, NANOS1, NAP1L5, NBR1, NDRG4, NDUFA9, NDUFAF7, NKX2-5, NMUR1, NSG1, NT5C3A, NUPR1, NUS1, ODAD1, OPRM1, OXCT2, PASK, PEAK1, PGCKA1, PIGG, PLEK2, PNPLA2, POLDIP3, POLM, PRDM15, PRKD3, PSMG2, PTTG1IP, RAB24, RAB6C, RABL2A, RCCD1, REV3L, REXO2, RGS14, RND2, RPP21, S100A7, SBK2, SETD6, SH2B1, SH3GL2, SLC27A1, SLC35F5, SLC66A2, SLITRK6, SMIM12, SMPD1, SMPDL3B, SNX24, SPPL2C, SPRY4, SUCLG1, SULT1A1, SULT1A2, SVEP1, SYTL1, TACC3, TAGLN3, TBC1D7, THY1, TMED5, TMEM106A, TMEM163, TMEM177, TMEM18, TRAPPC2L, TRIM16, TRIM39-RPP21, TRMT9B, TRPM2, TSKU, TSPAN11, TYK2, UBR2, UNC45A, UTS2, VAT1, VPS33B, VSIG8, WDR59, WDR62, ZMIZ2, ZMYND12, ZNF410, ZNF528, ZNF534, ZNF593, ZNF793

Column: GBB-22-e12833-s003.xlsx-Sheet1-GENE
Caption: Table S3. The results of gene‐level analysis (p < 1 × 10−5) in MAGMA  Click here for additional data file
Genes (24): AASDH, ALDH1A3, BTN2A2, C5, CACNG1, CACNG4, CLNK, COX7B2, DMKN, DPYSL4, FNDC1, HRC, MMP15, MRPS26, MUC3A, PRDM10, RCAN1, RNF213, RNLS, SH3RF1, SKP2, TRIM9, USB1, ZNF827
